Paper: PMC13590653
Source: Rummagene, which extracts columns of genes from supplementary tables. Genes are given as human symbols even where the study used another organism, and not in the table's order.

Column: 41467_2026_76737_MOESM1_ESM.pdf-94-Gene
Genes (26): ARL2, CCDC85B, CDK2AP2, COA4, DPF2, DRAP1, FERMT3, FIBP, KMT5B, LTBP3, MRPL11, NDUFS8, NUDT22, OTUB1, POLD4, PPP1CA, PRDX5, RAB1B, SCYL1, SPCS2, STIP1, TBC1D10C, TMEM134, TRMT112, YIF1A, ZNRD2

Column: 41467_2026_76737_MOESM1_ESM.pdf-95-Overlapping_genes
Genes (10): CLIC1, DAXX, KANK2, MPIG6B, NOTCH4, NWD1, PPP1R27, PRR4, SSH3, VMP1
